Paper: PMC6180579
Gene lists read by software from the paper's tables and supplementary files (Rummagene). Names were converted to human gene symbols, whatever the organism studied; row order is not kept.

Column: 12935_2018_655_MOESM2_ESM.docx-0-Gene
Caption: total RNA. High-Capacity cDNA Reverse Transcription Kit (Invitrogen) was used to synthesize cDNA from **2**  Additional file 2: Table S1. Primer used for realtime PCR
Genes (19): ACTB AXIN2 GFAP KLF4 LEF1 LGR4 LGR5 LGR6 MET MMP7 MYC NANOG POU5F1 RSPO2 RSPO3 SNAI1 SOX2 TWIST1 ZEB1
